Gene lists read by software from the paper's tables and supplementary files (Rummagene). Names were converted to human gene symbols, whatever the organism studied; row order is not kept.

Genes (8): F7 SLC25A5 C3 SLC10A4 C4A CD1A F3 F8
Column: BCN-13-883.pdf-11-Ch

Genes (8): DLL1 F3 TUBB4B CD1A F7 SLC10A4 SLC25A5 CD4
Column: BCN-13-883.pdf-14-HY_versus_HCPower_Ch

Genes (7): F3 SLC10A4 SLC25A5 CD4 TUBB4B CD1A DLL1
Column: BCN-13-883.nxml--Unnamed_0
Caption: Comparing correlation between ADHD subtypes and control at relative powerDeltaO1ThetaczAlpha2F3T3T4P4T6BetaBeta1Beta2

Paper: PMC10262280
